Paper: PMC6438203
Source: Rummagene, which extracts columns of genes from supplementary tables. Genes are given as human symbols even where the study used another organism, and not in the table's order.

Column: v1.xml-Table_1-Label
Genes (301): ABI1, ACACA, ACE, AFP, AGER, ALDOA, APEX1, APH1A, APP, AR, ARNT, ARNT2, ARRB1, BACE1, BANP, BCL2, BCL2L1, BCR, BHLHE40, BHLHE41, BMAL1, BRCA1, BRSK1, BRSK2, C1QA, C1QB, C1QC, CANX, CAPN1, CDC34, CDC37, CDK1, CDK2, CDKN2A, CEACAM5, CEBPA, CFTR, CHKA, COMMD1, COPS5, CP, CPE, CRBN, CREB1, CREBBP, CRMP1, CRTC2, CSNK1A1, CSNK2A1, CTNNB1, CUL2, CXCR4, DAP3, DCUN1D1, DDA1, DNAJB1, DNM2, EDN1, EGLN1, EGLN2, EGLN3, EGR1, EIF5B, ELAVL1, ELOB, ELOC, ENG, ENO1, EP300, EPAS1, EPM2A, EPO, ERG28, ESR1, ESRRA, ETS1, F12, FAF1, FAF2, FBXW7, FKBP5, FMR1, FN1, FNIP1, FOXO3, FURIN, FXR2, G3BP1, GABARAP, GAPDH, GATA1, GATA2, GRB2, GTF2A1, H3-3A, HDAC1, HDAC2, HDAC3, HDAC4, HDAC5, HDAC6, HDAC7, HDAC9, HIF1A, HIF1AN, HIF3A, HMGA1, HMGB1, HMGB2, HNF1A, HNF4A, HNRNPK, HOXB1, HOXB3, HOXC6, HOXD10, HOXD11, HOXD3, HOXD8, HOXD9, HSP90AA1, HSP90AB1, HSPA4, HSPA5, HSPA8, ID2, IL1B, IRAK4, ITGA4, JUN, KAT2B, KCNMB1, KDM3A, KLHL20, KPNA1, LAMP2, LDHA, LEP, LRIF1, MAFG, MAFK, MAML1, MAP3K7, MAPK1, MARK1, MARK2, MARK3, MARK4, MAX, MCM3, MCM7, MDM2, MECP2, MORC4, MTA1, MTOR, MUC3A, MVP, MYC, MYD88, NAA10, NCAN, NCK1, NCOA1, NDN, NDRG2, NEDD8, NFIC, NFKB1, NOS3, NOTCH1, NPPB, NR3C1, NR4A1, NR4A3, NSFL1C, NTRK2, NUAK1, NUAK2, OS9, PA2G4, PARP1, PCGF2, PDIA3, PFKFB3, PGK1, PGR, PIAS4, PKM, PLAT, PLEKHA4, PLG, POU5F1, PPARA, PPP2CA, PPP2R1B, PRKAA1, PRKAA2, PRKAB1, PRKAB2, PRKAG1, PRKAG2, PRKCZ, PSEN1, PSMA7, PSMC3, PSMD11, PTGES3, PTPRZ1, RACK1, RAD23B, RAG1, RB1, RBX1, RELA, RHOA, RIF1, RPL35, RPSA, RPTOR, RUNX2, RUVBL2, RWDD3, S100A1, S100A12, S100A4, S100A9, S100B, S100P, SAT1, SAT2, SEC61B, SEPTIN9, SERPINE1, SHC1, SIK1, SIK2, SIK3, SLC25A5, SMAD3, SMAD4, SMARCA2, SMARCA4, SMARCE1, SND1, SNRK, SP1, SRC, SRPK2, SSRP1, SSX4, STAT3, STK11, STUB1, SUMO1, SUMO2, SUPT16H, TBP, TERF2, TERF2IP, TERT, TF, TFAP4, TFRC, TIRAP, TLE1, TLE5, TLR4, TLR9, TOMM34, TP53, TP53RK, TP73, TREM1, TSC2, TSGA10, TTR, TUBA1A, TXN, TYROBP, UBC, UBE2D1, UBXN1, UBXN7, ULK1, ULK2, UNC119, USP19, USP2, USP20, VASP, VCP, VEGFA, VHL, VHLL, XPA, XPC, YWHAE, YWHAZ, ZNF197, ZNF24
